Source: Rummagene, which extracts columns of genes from supplementary tables. Genes are given as human symbols even where the study used another organism, and not in the table's order.

Genes (43): GRHPR, GRB14, NDUFA1, PIPOX, FTH1, FGFBP3, RIDA, ETV5, AMZ1, CNP, MAL, FMR1, GSTM1, UBE2M, ABI3BP, YWHAG, UNC13C, PITPNM3, PTGDS, SLC44A1, MBP, POU3F1, TTC39B, ABHD4, SST, AQP4, ADAM12, TPPP3, APOD, MAFA, BEX2, PLP1, PDZD2, NDN, ANO2, RAB39B, PRXL2B, TNS1, BTBD1, ARHGDIB, RARRES2, RGS4, NPY
Column: Data_Sheet_1.pdf-7-Name

Paper: PMC13741217
